Paper: PMC6410673
Source: Rummagene, which extracts columns of genes from supplementary tables. Genes are given as human symbols even where the study used another organism, and not in the table's order.

Column: fimmu-10-00246.nxml--Unnamed_0
Caption: genetically defined PID patients were analyzed to study the performance of the EuroFlow PIDOT (**Table 2**)  Frequency of patients with inborn errors of immunity showing defects of the major subsets identified in the EF PIDOT, as compared to age-reference values (Summary of Supplementary Tables 2, 3)SCID (n = 24)IL2RgIL7RRAG1RAG2DCLRE1CNHEJICID (n = 12)CD40LZAP70DOCK8BCL10CID with syndromic features (n = 20)WASpATMDi GeorgeSTAT3NEMOPNPPAD (n = 16)BTKPIK3CDAIDDisease of immune dysregulation (n = 10)SyntaxinFASXLPCD27CTPS1Defects of phagocytes or function (n = 10)CGDGATA2Defects innate immunity (n = 3)STAT1WHIMIRAK4Complement deficiencies (n = 4)
Genes (24): PNP, GATA2, DOCK8, AICDA, PIK3CD, CXCR4, STAT3, FAS, SH2D1A, IKBKG, ZAP70, CYBB, BCL10, RAG2, RAG1, DCLRE1C, CD27, CTPS1, STAT1, BTK, IRAK4, ATM, IL7R, CD40LG
